Paper: PMC6922431
Gene lists read by software from the paper's tables and supplementary files (Rummagene). Names were converted to human gene symbols, whatever the organism studied; row order is not kept.

Column: pone.0226400.s010.xlsx-Sheet1-Unnamed_3; pone.0226400.s004.xlsx-Table_S6-Unnamed_3
Caption: (ID086, ID150, and ID162), 2 splicing mutations (ID015 and ID135), and 54 missense mutations (**S6 Table**)  Total genetic variants in non-TSC1/2 identified in the LAM patients.(XLSX)  Click here for additional data file
Genes (31): ATM, ATRX, BCL2, BRAF, CTNNB1, EGFR, ERBB2, FGFR1, FGFR2, FLT3, KIT, KRAS, MAP2K1, MET, MYC, MYCN, NF1, PDGFRA, PGR, POLE, PTEN, RB1, RET, RICTOR, RUNX1, SDHA, SDHB, SDHC, SMAD4, STK11, TP53

Column: pone.0226400.s012.xlsx-Sheet1-Unnamed_3; pone.0226400.s004.xlsx-Table_S8-Unnamed_3
Caption: and all of the other 31 mutations were considered to be Tier III variants (**S8 Table**)  Somatic variants in non-TSC1/2 identified in the LAM patients.(XLSX)  Click here for additional data file
Genes (24): ATM, ATRX, BRAF, CTNNB1, EGFR, ERBB2, FGFR1, FGFR2, FLT3, KIT, KRAS, MET, MYCN, NF1, PTEN, RB1, RET, RICTOR, RUNX1, SDHA, SDHC, SMAD4, STK11, TP53

Column: pone.0226400.s004.xlsx-Table_S3-Table_S3_Customed_gene_panel_for_target_sequencing; pone.0226400.s007.xlsx-Sheet1-S3_Table_Customed_gene_panel_for_target_sequencing
Caption: The details of supplementary tables.(XLSX)  Click here for additional data file
Genes (75): ABL1, AKT1, ALDH1A1, ALK, APC, AQP9, AR, ATM, ATRX, BCL2, BRAF, CCND1, CDH1, CDKN2A, CSF1R, CTNNB1, DDR2, EGFR, ERBB2, ERBB4, ESR1, EZH2, FBXW7, FGFR1, FGFR2, FGFR3, FGFR4, FLT3, GNA11, GNAQ, GNAS, HNF1A, HRAS, IDH1, IDH2, JAK2, JAK3, KDR, KIT, KRAS, MDM2, MET, MLH1, MPL, MYC, MYCN, NF1, NOTCH1, NPM1, NRAS, PDGFRA, PGR, PIK3CA, POLE, PTEN, PTPN11, RB1, RET, RICTOR, ROS1, RUNX1, SDHA, SDHB, SDHC, SDHD, SMAD4, SMARCB1, SMO, SRC, STK11, TET2, TP53, TSC1, TSC2, VHL

Column: pone.0226400.s004.xlsx-Table_S7-Unnamed_3; pone.0226400.s011.xlsx-Sheet1-Unnamed_3
Caption: The details of supplementary tables.(XLSX)  Click here for additional data file
Genes (15): ATRX, BCL2, BRAF, FGFR2, KIT, MAP2K1, MYC, MYCN, PDGFRA, PGR, POLE, RET, SDHB, SDHC, TP53
